Paper: PMC11786992
Gene lists read by software from the paper's tables and supplementary files (Rummagene). Names were converted to human gene symbols, whatever the organism studied; row order is not kept.

Column: v1.xml-Table_2-Phyllodes_Support_Group
Genes (10): CHEK2 MITF RAD51D RAD51C POLE BLM WRN MUTYH RECQL4 APC

Column: v1.xml-Table_2-Site_1
Genes (7): BLM TP53 HOXB13 CHEK2 MUTYH POT1 NTHL1

Column: v1.xml-Table_3-Gene
Genes (18): WRN POT1 SDHA CHEK2 HOXB13 RAD51C BARD1 POLE MUTYH RECQL4 MITF ATM TP53 APC MSH6 RAD51D BLM NTHL1
